Source: Rummagene, which extracts columns of genes from supplementary tables. Genes are given as human symbols even where the study used another organism, and not in the table's order.

Genes (5): GPX2, GPX1, GPX3, SELENOP, GPX4
Column: pone.0038612.pdf-4-Unnamed_0

Paper: PMC3371043
